Gene lists read by software from the paper's tables and supplementary files (Rummagene). Names were converted to human gene symbols, whatever the organism studied; row order is not kept.

Genes (21): ZNF251, C2, CFH, PRG2, AGT, A2M, CRP, GPLD1, C4A, VTN, CADPS, CD5L, ECM1, F12, KNG1, C3, HPX, JCHAIN, F2, SERPIND1, SERPINF1
Column: 41598_2020_Article_74078.nxml--Gene
Caption: 0.05 for differential expression in one of the two clusters are presented in Table **4**  CMP-associated proteins with differential expression between the clusters with protein functionsJCHAINZNF251ECM1CD5LA2MVTNSERPINF1C4AF2C3AGTC2GPLD1F12CFHCADPSCRPKNG1SERPIND1HPXPRG2

Genes (10): LCAT, APOC2, AZGP1, MBL2, SERPINA3, JPH1, GP1BA, APOD, C1RL, APOH
Column: 41598_2020_Article_74078.nxml--Protein

Genes (17): APOD, JPH1, LCAT, SERPIND1, AZGP1, TRAPPC11, CADPS, SERPINA3, VTN, THBS1, APOH, MBL2, APOC2, DNAH3, C1RL, C5, GP1BA
Column: 41598_2020_Article_74078.nxml--Gene_name

Paper: PMC7578826
